Paper: PMC11311784
Gene lists read by software from the paper's tables and supplementary files (Rummagene). Names were converted to human gene symbols, whatever the organism studied; row order is not kept.

Column: ijms-25-08193.nxml-Table_1-Gene_Symbol
Genes (18): MAOA IL1RN HP SLC2A3 GRP ADH1B MT1A S100A9 ALOX5AP KRT19 PTGDS LAMB3 DDIT4 MMP3 SERPINA3 LGALS1 LCN2 CEBPD

Column: ijms-25-08193.nxml-Table_3-Gene
Genes (7): GAPDH SERPINA3 S100A9 MMP3 LCN2 IL1R1 HP
